Paper: PMC11203562
Gene lists read by software from the paper's tables and supplementary files (Rummagene). Names were converted to human gene symbols, whatever the organism studied; row order is not kept.

Column: ijms-25-06788.nxml-Table_A1-Gene_Name
Genes (97): H2AB1 H4C4 H2BC3 H2BC6 H2BC8 H3C14 H2AC11 H1-8 H2BC18 H3C12 H4C5 H2AC20 H4C8 H3C2 H2AC21 H2BC12 H2AC4 H1-10 H2AP H2AC12 H4C13 H2BC7 H3Y1 H3-3B H2AC6 H3C4 H2AC14 H3-7 H2BC4 H2BC12L H2AB2 H2BC9 H2AC8 H1-3 H2BC10 H4C7 H2BC21 H3C11 H2AC1 H2BC11 H3Y2 H3-3A H2AL3 H2BN1 H4C11 H2AB3 H2BC17 H4C6 H2AJ H3C1 H1-5 H4C16 H2AC16 H3C10 H2AC18 H1-1 H2BC5 H4C1 H2AC25 H4C15 H2BW1 H2BC1 H1-6 H3C13 H3-4 MACROH2A1 H1-0 H3C15 H4C14 H2BC13 H2AX H4C9 H2AC19 H4C3 H1-4 MACROH2A2 H3C7 H2AC7 H3C3 H3C6 H4C12 H2AZ2 CENPA H4C2 H2AC15 H2BC26 H2AC13 H3C8 H1-2 H1-7 H2BK1 H3-5 H2BC15 H2AZ1 H2AC17 H2BW2 H2BC14

Column: ijms-25-06788.nxml-Table_A1-Protein_Name
Genes (91): H2AL3 H4C15 H1-8 H3C6 H2AC13 H2BN1 H2BC3 H2AC16 H4C6 H2BC21 H3C12 H3C3 H2BC12L H2BW2 H3C13 H2AC11 H2AB3 H1-5 MACROH2A2 H3Y2 H2AX H2BC17 H2AC20 H3-5 H1-0 H1-1 H2BC15 H2AC12 H2BC26 H2AC1 H4C11 H4C3 H4C8 H3-4 H2AC25 H4C2 H2BC5 H4C14 H3C2 H2AC4 H2AZ2 H2BC1 H2AB1 H2BC12 H3C8 H4C9 MACROH2A1 H1-2 H3C4 H4C13 H4C16 H2BC14 H4C4 H3-3A H2AC14 H1-4 H2AC7 H4C5 H3C10 H2BK1 H2AC19 H4C12 H2BC13 H2BW1 H2AC15 H2AJ H2AC21 H2AZ1 H1-6 H2AC8 H3C15 H2AC17 H3C7 H3C11 H2AB2 H2BC9 H2AC18 H2BC18 H3C1 H3Y1 H3-3B H1-3 H3C14 H4C7 H2AC6 H1-7 H4C1 CENPA H1-10 H2BC11 H3-7
